Gene lists read by software from the paper's tables and supplementary files (Rummagene). Names were converted to human gene symbols, whatever the organism studied; row order is not kept.

Genes (9): CAT GPX1 IL13 IL4 IL5 IL6 NOS3 SOD1 SOD2
Column: main.nxml-Table_1-Gene

Paper: PMC11402760
